Paper: PMC7791220
Gene lists read by software from the paper's tables and supplementary files (Rummagene). Names were converted to human gene symbols, whatever the organism studied; row order is not kept.

Column: atm-08-23-1594.nxml--Unnamed_0
Caption: clinical characteristics were identified in astrocytoma (Figure 5E) and these genes are listed in **Table 6**  Genes involved in chromatin regulation which are significantly associated with clinical features in astrocytomaTET1PRDM6RAG1PF21AWACSATB2SATB1HDAC9PHF19HDAC7ACL6BASF1AHIRALRWD1BAHD1DTX3LFOXA2ING3HDAC4HDAC5ZMY11EYA4DNJC2CHD3ASF1BCBX6SMRC2TOXSMYD2HILS1MRGBPKAT6BBUD23H2AW
Genes (7): EYA4, HDAC5, KAT6B, MACROH2A2, SATB1, WAC, ZMYND11

Column: atm-08-23-1594.nxml--Entry_name
Genes (28): ASF1A, ASF1B, BAHD1, BUD23, CBX6, CHD3, DTX3L, EYA4, FOXA2, H2AC25, HDAC4, HDAC5, HDAC7, HDAC9, HIRA, ING3, KAT6B, LRWD1, MRGBP, PHF19, PRDM6, RAG1, SATB1, SATB2, SMYD2, TET1, TOX, WAC
